Gene lists read by software from the paper's tables and supplementary files (Rummagene). Names were converted to human gene symbols, whatever the organism studied; row order is not kept.

Genes (9): EEF2 EIF4G1 DHX9 DSG1 HRNR BCL6 HSPA1L FASN RCC2
Column: Table_1.docx-0-Protein_name
Caption: base peak and the candidate proteins pulled down by LINC00152 were listed in the **Supplementary Information**  Click here for additional data file

Paper: PMC7690314
